Paper: PMC12302006
Gene lists read by software from the paper's tables and supplementary files (Rummagene). Names were converted to human gene symbols, whatever the organism studied; row order is not kept.

Column: NIHMS2086046-supplement-4.xlsx-c5_signature-Unnamed_1
Genes (272): AAK1, ABCD2, ABHD4, ACSL4, ADGRE2, ADGRE5, AHR, ALDH6A1, ALG13, APOL3, ARF4, ARHGEF18, ATF7, ATXN7L1, BBS2, BCL2A1, BHLHE40, BTG3, BTN3A1, BTN3A2, BTN3A3, BZW1, CARS1, CBFA2T2, CCL22, CCL7, CD109, CD200, CD69, CDIPT, CDK19, CEACAM21, CEP97, CHAC1, CHSY1, CILK1, CLSTN1, CMTM7, CNPY4, CREM, CRY1, CSF1, CSF2, CSGALNACT1, CTDSP2, CUL4B, CYBB, CYCS, CYFIP2, DCK, DCUN1D5, DDX21, DDX39A, DIS3L, DUSP4, EFCAB10, EGR1, EGR2, EGR3, EIF2S1, ELL2, ENG, EPB41, ETF1, ETS2, EVL, EZH2, FASLG, FDX1, FGD3, FLI1, FLOT2, FUS, FUT8, GADD45A, GAPT, GBA1, GBP4, GEM, GFOD1, GIMAP2, GIMAP4, GIMAP6, GLS, GNL2, GOLPH3L, GOT1, GPA33, GPD2, GPR155, GPR65, GTPBP4, HDHD2, HIVEP3, HMCES, HNRNPAB, HOMER1, HPS3, HSD17B4, HSDL2, ICOS, IDI2, IER3, IFNG, IFT38, IGF1R, IL13RA1, IL16, IL1RN, IL21R, INVS, IRF2, IRF4, KCNA3, KIF2A, KIZ, KLF10, KYNU, LAP3, LDLRAP1, LMO7, LNPEP, LRRC8B, MAP2K3, MAP4K2, MAPKAP1, MAPRE2, MARF1, MARS1, MAT2A, MFNG, MIOS, MLLT10, MORC2, MRTFB, MRTO4, MSH2, MTHFD2, NAB1, NAB2, NBR1, NCAPD2, NDFIP1, NDFIP2, NDUFAF4, NELFE, NEU1, NFKB1, NIP7, NNT, NOP16, NR4A1, NR4A2, NR4A3, OSBPL3, PACS1, PAK1IP1, PARP4, PCMTD1, PCYOX1, PDK2, PER2, PGD, PHF21A, PHLDA1, PHLDB1, PIK3CD, PIP4K2B, PKP4, PLA2G7, PMAIP1, PNO1, POMP, PRKACB, PRKCQ, PRMT2, PRNP, PRPSAP1, PSAT1, PSIP1, PTER, PTPN22, PTPN6, PXDNL, RAB39B, RASGEF1B, RBBP8, RCSD1, RECK, REL, RGL1, RGP1, RIOK1, RIPOR2, RNF214, RRP12, RRP15, SAT1, SDCBP, SEH1L, SEMA7A, SEPTIN11, SEPTIN9, SERPINE2, SFPQ, SH2B3, SIAH3, SLA, SLC16A1, SLC1A5, SLC3A2, SLC7A1, SLC7A5, SLC8B1, SNRPD1, SNX33, SNX9, SPAG9, SRGN, ST20-MTHFS, ST8SIA1, STARD4, STK10, STK38, STK38L, SUN2, SWAP70, SYNJ2, TAGAP, TALDO1, TARS1, TCF7, TEX10, TIMM23, TIMM23B, TLK2, TMEM204, TMEM63A, TNF, TNFRSF1B, TNFRSF9, TSC22D2, TSR1, TVP23B, TVP23C, TVP23C-CDRT4, TXK, UAP1, UBE4B, UNG, USP28, UTP15, UTP4, WDR36, WDTC1, YES1, YPEL3, ZBTB14, ZC3H6, ZMYM3, ZMYND8, ZNF175, ZNF248, ZNF280D, ZNF30, ZNF593, ZNF605, ZNF627, ZNF792, ZNF891, ZPR1, ZYG11B

Column: NIHMS2086046-supplement-4.xlsx-prosta_signature-Unnamed_1
Genes (205): ABLIM1, ABTB3, ADA2, ADAMTS10, ADCY1, ADD2, ALDH1L2, ALDH2, ANGPTL6, ANK1, ANKRD12, ANKS1B, ANTXR2, APBA1, ARMCX1, ARRDC4, ASS1, B3GALT2, B3GNT5, BATF3, BEST4, BHLHA15, CACNA1I, CAMK1D, CARD16, CAVIN1, CAVIN3, CCDC3, CCL17, CCL25, CCR2, CCR4, CCR5, CCR7, CD276, CD96, CDC42BPG, CDHR3, CDK2AP1, CDKN2A, CDR2L, CEBPD, CEL, CFH, CHN2, CITED2, CLECL1, COL6A3, CPM, CPXM1, CTSB, CTSW, CTTN, CUBN, CXCR6, CYP1B1, CYP2C18, CYRIA, CYSLTR1, DENND5A, DGKG, DIXDC1, DOK5, DUSP6, EFR3B, ENOX1, EOMES, EPAS1, ERP27, ESR2, EVI5, F12, F5, FAM110B, FAR2, FBXO32, FCGRT, FGF2, FGF9, FOXB1, FSCN1, FZD4, GBP3, GBP5, GLIPR1, GPR68, GPR87, GPRASP1, GRM2, GSAP, GSDME, GZMA, GZMB, GZMK, H1-0, H2AC6, H2BC11, H2BC5, HES2, HLA-DQB1, IFITM5, IGFBP4, IGFBP6, IGSF11, IL18RAP, IL1R2, IL21, IL9, IL9R, IRF8, ITGAX, ITPKA, KCNC3, KIF1A, KLF7, KLHL6, KLRB1, KLRG1, LMO7, LPAR6, LZTS1, MAOA, MAP3K8, MDK, MGAT5B, MRC2, MRPS18B, MSI1, MT2A, MTMR11, MVB12B, MYBL1, NAPSA, NELL2, NLGN4Y, NLRP3, NPW, NR4A2, NRSN2, PACSIN3, PALLD, PARD3, PBXIP1, PCBP3, PCDH18, PDE1B, PHEX, PHKA1, PLEK, POU2AF1, PPM1J, PPP2R2B, PSD3, PTGER2, PTGFRN, PTGIR, PTMS, PTPRF, PVR, RAB13, RAB27B, RAMP1, RASGRP2, RCAN2, RCBTB2, RET, RIPOR3, RNF157, S100A2, S1PR2, SAMD3, SCML1, SEMA5A, SERPINA1, SH2D4A, SLAMF7, SLC4A10, SLC9A9, SNED1, SPHK1, ST3GAL5, STC2, STING1, STRIP2, SYN1, SYNE2, TANC2, TEAD4, TENM1, TIMP1, TJP2, TLR1, TMEM200A, TNFRSF8, TNIP3, TPM2, TRIM38, TYMP, UNC13B, VSIG1, WNT7A, XCL1, XYLT1, ZBED2, ZBTB18
